Paper: PMC9333335
Gene lists read by software from the paper's tables and supplementary files (Rummagene). Names were converted to human gene symbols, whatever the organism studied; row order is not kept.

Column: pone.0271062.s002.xlsx-Sheet1-Gene_symbol
Caption: sequences, which revealed that 19 out of 23 are likely non-human or fragment sequences (**S2 Table**)  False positive hits or incorrectly annotated human sequences found in our search.Gene symbol and protein name shown based on UniProt data. Most similar (highest scoring) TCDB families/subfamilies and Pfam families are shown, and reason for being false positive are indicated.(XLSX)  Click here for additional data file
Genes (9): PDIA5, ADGRV1, PDIA4, FREM3, FREM2, STARD6, STAR, FRAS1, DNAJC10

Column: pone.0271062.s004.xlsx-Sheet1-Gene_symbol
Caption: spans at least 3 TMHs based on HMM coverage, or for other reasons (see **S4 Table**)  Non-classic” SLC-like proteins of Table 3 found in our search, extended with additional information.Protein sequence identifiers, most similar (highest-scoring) PDB structure from the pdb70 dataset, chemical identifiers, PubMed links to references, and comments have been included. The table also contains information about whether individual SLC-likeness criteria (numbered 1–8) have been satisfied or violated.(XLSX)  Click here for additional data file
Genes (86): HMGCR, LAPTM4A, SLC35D4, SLC67A2, CLCNKB, XKR4, CLCN7, LMBRD1, CLCN6, MFSD6L, STRA6, MFSD1, RFT1, XKR7, OCA2, SIDT1, MFSD8, LMBR1L, STARD3, CNNM2, SLC68A1, TMEM14A, XK, XKR9, RHD, CLCN4, TSPO, TMEM184C, CLCN1, CLCN2, SLC67A1, RHCE, SLC71A2, SLC33A2, CLCN5, TMEM41A, TMEM205, SIDT2, CNNM3, XKR6, OSTC, PTCHD3, TMEM41B, TMEM163, XKR3, PTCHD4, MFSD12, LAPTM4B, TMEM64, TMEM234, CNNM4, CLCNKA, GPR155, TMEM184A, MFSD6, LMBR1, SLC38A12, DISP2, TSPO2, DISP3, TMEM245, LMBRD2, PTCHD1, TMEM14C, CLN3, UNC93A, XKRX, ARV1, STARD3NL, PTCH2, LAPTM5, TMEM184B, UNC93B1, SLC9D1, CLCN3, CNNM1, XKR5, SLC75A1, PTCH1, TMEM14B, MFSD11, TMEM144, XKR8, SLC71A1, SCAP, DISP1

Column: pone.0271062.s003.xlsx-Sheet1-Gene_symbol
Caption: proteins from the pdb70 dataset and the corresponding structural fold families are summarized in **S3 Table**  Table of existing (classic) SLC transporters, indicating the correlation with TCDB families/subfamilies, Pfam families, PDB structures and structural folds.Gene symbol and protein name based on UniProt information are shown. Most similar (highest-scoring) TCDB families and subfamilies, as well as Pfam families are shown for each protein. The PDB structure from the pdb70 dataset that is most similar (highest-scoring) to each protein is shown, along with its fold family assignment by us, partly based on TCDB family names. AbgT: p-Aminobenzoyl-glutamate Transporter family; Amt: Ammonium Transporter family; APC: Amino acid-Polyamine-Cation family; CDF: Cation Diffusion Facilitator family; CNT: Concentrative Nucleoside Transporter family; Ctr: Copper Transporter family; DAACS: Dicarboxylate/Amino Acid:Cation (Na+ or H+) Symporter family; MATE: Multidrug And Toxic compound Extrusion family; MCF: Mitochondrial Carrier Family; MFS: Major Facilitator Superfamily; MgtE: Mg2+ transporter-E family; NAT: Nucleobase/Ascorbate Transporter or Nucleobase:Cation Symporter-2 (NCS2) family; NCX: Sodium/Calcium exchanger family; NhaA: Sodium/proton antiporter family; NST: Nucleoside-Sugar Transporter family; PiT: Type III Sodium/phosphate cotransporter family; SWEET: Sugar Will Eventually be Transported family.; ZIP: Zrt/Irt-like Transporter family.(XLSX)  Click here for additional data file
Genes (372): SLC38A11, SLC37A1, SLC7A4, SLC17A5, SLC30A6, SLC44A5, SLCO1B1, SLC2A12, SLC9A9, SLC35G2, SLC16A10, SLC14A1, SLC35A5, SLC9B1, SLC40A1, SLC25A39, SLC26A7, SLC12A3, SLC7A7, SLC25A1, SLC25A53, SLC35F3, SLC39A1, SLC5A3, SLC22A11, SLC35G6, SLCO4A1, SLC8A3, SLCO1B3, SLC13A4, SLC17A8, SLC17A6, SLC39A2, SLC25A11, SLC41A1, SLC28A3, SLC20A1, SLC38A9, SLC22A2, SLC30A8, SLC25A28, SLC35G1, SLC26A8, SLC25A40, SLC2A2, SLC22A17, SLC28A2, SLC35D1, SLC24A4, SLC25A15, SLC26A4, SLC35E4, SLC6A3, SLC39A6, SLC30A5, SLC29A2, SLC47A2, SLC35A3, SLC12A4, SLC2A14, SLC16A9, SLC6A4, SLC30A7, SLC25A29, SLC5A6, SLC26A1, SLC16A7, SLC22A5, SLC16A5, SLC35E2B, SLC35E3, SLC25A35, SLC9A5, SLC30A2, SLC16A11, SLC6A6, SLC35B3, SLC16A8, SLC52A3, SLC17A9, SLC4A4, SLC11A2, SLC9A8, SLC10A7, SLC1A1, SLC7A9, SLC12A8, SLC25A27, SLC16A1, SLC10A4, SLC23A2, SLC22A16, SLC35D3, SLC25A47, SLC39A11, SLC30A4, SLC7A6, SLC10A5, SLC22A8, SLC16A12, SLC9A4, SLC13A5, SLC7A1, SLC22A14, SLC22A9, SLC22A7, SLC1A7, SLC1A6, SLC35G4, SLC26A5, SLC31A2, SLC25A48, SLC25A46, SLC4A11, SLC7A10, SLC18A2, SLC25A23, SLC26A9, SLC12A1, RHBG, SLC4A3, SLC28A1, SLC39A12, SLC6A8, SLC2A5, RHCG, SLC39A8, SLC25A6, SLC35F6, SLC1A4, SLC22A31, SLC23A1, SLC4A2, SLC35C1, SLC19A2, SLC22A10, SLC15A3, SLC26A3, SLC35F2, SLC36A4, SLC35H1, SLC22A3, SLC43A2, SLC25A20, SLC13A3, SLC25A33, SLC35G5, SLC5A9, SLC19A3, SLC38A1, SLC9B2, SLC1A5, SLC6A13, SLC39A3, SLC35A4, SLC9A3, SLC6A15, SLC2A9, SLC35F4, SLC5A11, SLC7A3, SLC10A6, SLC43A1, SLC35A2, SLC23A3, SLC35F5, SLC4A9, SLC15A2, SLC46A2, SLC25A38, SLC16A14, SLC6A1, SLC38A2, SLC22A13, SLC13A1, SLC38A10, SLC39A14, SLC6A17, SLC2A1, SLC35B2, SLC30A10, SLC9A2, SLC39A4, SLC26A2, SLC44A1, SLC12A5, SLC47A1, SLC25A12, SLCO6A1, SLC5A4, SLC25A14, SLC6A18, SLC38A5, SLC2A4, SLC1A2, SLC5A5, SLC7A5, SLC25A34, SLC25A22, SLC2A6, SLC25A4, SLC51A, SLC38A8, SLCO1A2, SLC1A3, SLC25A41, SLC2A10, SLC6A14, SLC24A3, SLC22A24, SLC8B1, SLC16A2, SLC45A1, SLC9A6, SLC6A19, SLC5A2, SLC9A7, SLCO4C1, SLC12A7, SLC8A2, SLC30A1, SLC25A32, SLC52A2, SLC25A13, SLC16A3, SLC34A3, SLC46A3, SLC25A31, SLC38A7, SLC6A20, SLC6A2, SLC17A7, SLC2A7, SLC4A5, SLC14A2, SLC25A37, SLC10A3, SLC37A3, SLC51B, SLC34A1, SLC45A2, SLC31A1, SLC22A23, SLC38A3, SLC25A19, SLC9A1, SLC18B1, SLC22A25, SLC50A1, SLC2A11, SLC5A7, SLC24A5, SLC4A10, SLC9C1, SLCO2B1, SLC22A6, SLC7A13, SLC4A1, SLC22A4, RHAG, SLC39A5, SLC25A24, SLCO2A1, SLC25A5, SLC6A9, SLC34A2, SLC35B1, SLC7A11, SLC25A43, SLC38A4, SLC4A8, SLC46A1, SLC25A10, SLC25A26, SLC37A4, SLC35E1, SLC17A4, SLC22A12, SLC2A3, SLC5A1, SLC17A3, SLC6A7, SLC16A4, SLC20A2, SLC36A1, SLC41A2, SLC36A3, SLC29A1, SLC39A13, SLC32A1, SLC15A1, SLC35D2, SLC25A18, SLC25A51, SLC6A16, SLC13A2, SLC24A2, SLC18A1, SLC38A6, SLC25A52, SLC7A14, SLC7A2, SLC19A1, SLC52A1, SLC45A4, SLC25A42, SLC22A15, SLC39A7, SLC37A2, SLC25A3, SLC6A5, SLC5A12, SLC35B4, SLC25A45, SLC6A12, SLC12A2, SLC12A6, SLC11A1, SLC22A1, SLC6A11, SLC4A7, SLC5A10, SLC36A2, SLC26A11, SLC15A5, SLC16A6, SLC17A1, SLC44A4, SLC25A30, SLC2A8, SLC25A44, SLCO3A1, SLC35A1, SLC10A1, SLC30A9, SLC39A10, SLC16A13, SLC18A3, SLC33A1, SLC25A16, SLCO5A1, SLC39A9, SLC49A3, SLC17A2, SLC2A13, SLC8A1, SLC45A3, SLC26A6, SLC35F1, SLC24A1, SLC48A1, SLC29A3, SLC29A4, SLC35G3, SLC25A2, SLC44A2, SLC44A3, SLC12A9, SLC30A3, SLC25A21, SLC43A3, SLC25A17, SLC25A25, SLC5A8, SLC25A36, SLC7A8, SLC49A4, SLC10A2, SLC15A4, SLCO1C1, SLC9C2, SLC41A3
